Source: Rummagene, which extracts columns of genes from supplementary tables. Genes are given as human symbols even where the study used another organism, and not in the table's order.

Genes (46): CR1, RIPK3, IRAK4, NFE2L2, NOTCH4, ADIRF, PARP9, ARL8A, FLVCR2, SLC16A3, DDAH2, CYB5D1, MSL3, H2BC11, WDR18, ATP13A1, NT5DC4, ATP10D, ACACB, USP10, ATG2A, GTF3C3, SDF2L1, HSPA5, BSCL2, ARHGEF35, ZNF827, CDK11B, SLC2A3, ADRB2, HEXA, SNTG2, HBP1, PLIN5, STRBP, SLC25A4, CCNJL, GABARAPL2, CHD4, KIR3DL2, C1RL, STK40, LPAR2, MAP3K13, RUVBL1, CSNK2A2
Column: 41598_2025_Article_9010.nxml-Table_1-Exposure

Genes (237): CSF1R, CNIH4, DPYSL2, HSPA5, CX3CR1, CYP2S1, SLC22A23, FRAT1, HEATR5A, BEND7, CAMP, PHETA1, MARCHF8, SGK3, SPCS1, S100A9, CRLS1, C12orf75, TAMM41, SOFU1, LIPA, SLC35A1, B4GALT5, DPEP3, TENT5A, TNFSF4, CD7, DIPK1B, RASA1, STRN4, PABPC4, NOP10, SNRPD2, ZDHHC14, SHISA5, CMTM4, KIR3DL2, MANSC1, ARL8A, DST, TRPV5, ADCY7, ATP13A1, OSBPL2, EPHX2, CDK11B, WDR18, CAMK2G, ESR2, RAB27A, TPM1, HOXC4, LAPTM5, SMC6, IFI27L2, DRAXIN, STK40, HBG2, MARK4, TRIM73, VPS18, KIZ, TOMM40L, TELO2, MAP2K5, FBXO2, APBB3, NAGPA, KCNH2, SIRPG, AP2S1, EXOC2, CWF19L1, SERTAD3, PSME1, CNR1, SLCO4C1, MYL4, CDCA7L, TPSB2, CCDC24, ADK, C1orf198, TCF7L2, ADRB2, CHIC2, STRBP, SRD5A3, C10orf105, SLC2A3, SCARA5, DYNLL2, COL18A1, RFLNB, MAP3K6, COQ6, PI16, HDGF, TUBB4B, ARHGEF10, HDC, MPEG1, BABAM2, SETD9, MMP8, GATA2, GADD45B, LPAR2, OGFOD1, MAN2B2, TMX1, VDR, ODAD4, MAP3K13, TMEM121B, EPHA4, TOP3A, LGALS1, PLIN3, PARP8, MED6, LCN2, PRNP, MAPKAPK5, CYFIP2, ARHGAP10, IRAK1BP1, GGCT, TTL, ITGA4, CFLAR, C19orf53, RGS2, PCID2, PITPNM1, SLAIN2, BSCL2, SNX10, PAFAH1B1, TSPAN13, MFN1, PRDX1, ADPRM, TMEM126B, SLC7A5, ZNF101, HNMT, TDRKH, FNDC3B, CYB5A, ZNRF1, OGDH, RETN, ARHGEF35, PIK3C2B, MCTP1, SDF2L1, TLN2, C1RL, CERKL, PPP1R12B, LAMC3, EHHADH, CPNE8, TSKS, RAB2B, MRI1, VCF1, XRRA1, FGD2, SLC35D4, KREMEN1, LPAR3, ZNF503, MT1X, COX15, IFI27L1, ARHGAP24, MTMR6, FBLN5, LILRB3, PATJ, ANAPC4, LGALS9C, NFE2L2, OPRL1, SP100, TBC1D14, SYNJ2, CCNJL, RNF13, SP140, USP15, RINT1, SLC45A3, KRT23, H2AZ1, CCT8, BRD7, KLRD1, GTF3C3, C2CD2, SERPINB2, HEXD, RASSF4, SLC35D3, VPS11, PCSK7, HSD17B11, NOD2, SLC22A17, RNF40, CA2, SIPA1L2, CR1, L3HYPDH, G3BP2, XYLT2, GSPT1, PPP2R5B, CASP9, NCOA1, P3H2, GASK1B, NTNG2, HEY1, NPAS2, HSD17B13, SNTG2, FADS2, WBP2, SELENOS, RFWD3, RAPGEF2, BTN3A3, CNDP2, UBR5
Column: 41598_2025_9010_MOESM1_ESM.xls-Table_S2-exposure

Genes (137): TRAPPC12, APBA1, EDAR, CACNA2D3, RXRA, UBE2L6, BLVRA, ANKRD50, GRAMD4, ATG9A, RIPOR2, DEGS1, SLC18B1, SCGB3A2, OSBPL8, TXNDC5, H1-0, AGER, LPCAT2, TNXB, HEXA, TNFRSF1A, CCDC15, SERAC1, CALML4, ZFHX3, TRIM41, C12orf57, PBX2, ELOVL4, HDAC4, ZNF101, IGF2R, MAFB, DGAT2, CCSER2, HOMER3, ZNF215, DHX36, LYST, RUSC2, HLA-B, SRRD, IFT57, SLC47A1, SLC12A1, HLA-A, TMEM45B, HLA-G, HLA-DPA1, TMEM71, HSD17B11, PDE8B, ZCCHC14, CD207, SPTLC2, PCCB, SLC17A9, KIF21B, CXCL16, MYOM1, ADAM19, GBP3, TMCO4, FZD2, LILRB4, LY6G5C, RABEPK, PHLDA1, KIF1C, TNF, ADSS2, C5, HDHD3, NMT2, ANAPC4, AIF1, H2BC11, SAMM50, STAT2, IL4R, EPB41L3, USP10, SLPI, CD300C, GFOD2, BAZ1A, LILRB1, MS4A3, ACTA2, MYO5C, CHMP4B, TUBB2A, H2AJ, ARSG, LETMD1, KCTD10, SPTSSA, C3AR1, SP100, PLXND1, NPC2, CYP2S1, CAMTA2, TEX2, ASH2L, EBLN2, DCAKD, INPP1, ERCC5, PRKAR1B, POU2AF1, TSSC4, SLC29A1, DPF2, PLD2, FCRL2, NAV1, NCR3, SERPINF2, SERPINI2, LAX1, SAMD9L, RPLP0, NOTCH4, PAPOLA, APMAP, GABARAPL2, TNFAIP2, CHRNA2, DDR1, SESN3, VWA5A, CYB561, SIGLEC10, CPA3, BTN3A2
Column: 41598_2025_9010_MOESM1_ESM.xls-Table_S3-exposure

Genes (209): PRKAR1B, BRD7, ACACB, SESN3, SHISA5, ADCY7, FAM111A, SMC6, S100A4, DUSP5, CCNJL, TMEM45B, C12orf75, L1TD1, CWF19L1, SLC2A3, PDE3B, ARFGAP1, H1-0, IFNGR1, HIBCH, LYG1, NPC2, ZDHHC14, SMIM1, ZNF827, DYNLL2, SUGP2, SIRPG, USP10, SUSD3, HSPA5, STK40, FOXN2, DPEP3, DGAT2, GRAMD4, ATP13A1, XRN2, RUVBL1, SLFN12L, CHRNA2, EHHADH, CYP2S1, CCDC15, DCBLD2, NDUFS5, DDAH2, STRBP, SERPINB2, H2AZ1, ATP10D, DIPK1B, SLC12A9, PABPC4, NAV1, ZNF391, CSF1R, PHETA1, C1orf198, PPP1R12B, NT5DC4, SERINC2, TMEM116, BLOC1S2, EIF4E2, CBLB, LGALS2, SASH1, GTF3C3, DSTN, REPS2, SLC25A4, MAPRE2, SNRPD2, TNF, ST6GALNAC3, GADD45B, POLR3E, NMT2, MSL3, TRIM73, ARHGEF35, FADS1, MAFB, SLC39A3, VRK3, CNR1, KCTD10, SNX25, BTN3A2, NOP10, COMMD2, INPP1, CDK11B, C1RL, FSCN1, RINT1, SLC35A1, FLVCR2, RNF13, BSCL2, FRAT1, MAP3K6, ARL8A, HSD17B11, SRD5A3, ERP27, SARS2, GALNT4, RXRA, C5, KRT72, TPSB2, CKLF, LPAR2, CCDC24, TNXB, MEGF9, MUL1, TMEM121B, SDF2L1, FZD2, SPCS1, WDR18, H2BC11, FKBP1A, CSNK2A2, HLA-G, PAQR6, FBLN5, PLD2, ACTMAP, CHD4, LAX1, NOD2, IL4R, EVA1C, CYB5D1, HAVCR2, ZNF738, CHIC2, HEXA, ANKRD24, TRPV5, PBX2, NAGPA, RNF212, CHST2, KIR3DL2, NPHP4, PAFAH1B1, PARP9, SNTG2, DAD1, MRI1, SOFU1, PRKCA, DDX55, FAM89A, SETD6, GASK1B, TSKS, GBP3, RIN3, NCR3, ADRB2, PRNP, TMEM79, HELLS, ZNF503, TCF7L2, MAP3K13, HBP1, CR1, C3AR1, SPRYD4, NOTCH4, IRAK4, TMEM273, RAB2B, NCF1, TEX2, HLA-DMA, BRSK1, LY6G5C, PLIN5, EDAR, KIF21B, SLC22A17, IFI27L2, MYO5C, OAS3, FAM53B, NFE2L2, GABARAPL2, FLCN, MAP3K5, IFT57, BEND7, RIPK3, FAM110A, SLC16A3, ATG2A, CDC50A, ADIRF, FCRL3, RRBP1, ACOX1
Column: 41598_2025_9010_MOESM1_ESM.xls-Table_S5-exposure

Genes (26): NDUFS5, EHHADH, TMEM79, CCDC24, C1RL, FAM110A, CDK11B, MUL1, SUGP2, DDAH2, FOXN2, BRD7, REPS2, NAGPA, STRBP, ARFGAP1, DCBLD2, ATP13A1, SETD6, HELLS, POLR3E, GTF3C3, LYG1, SLC16A3, DDX55, FBLN5
Column: 41598_2025_9010_MOESM1_ESM.xls-Table_S8-Gene; 41598_2025_9010_MOESM1_ESM.xls-Table_S10-features

Genes (25): APOD, ADAR, C3, B2M, CHGA, A2M, ADAM17, ADAM8, CD74, IL10, TNF, ANXA3, BCL10, STAT1, CD28, ADORA2B, CAMK4, CXCR5, CEBPG, ANXA1, CX3CR1, CD247, IFNG, BTN3A2, CD3D
Column: 41598_2025_9010_MOESM1_ESM.xls-Table_S13-Unnamed_1

Genes (57): H2AC11, CD274, CD2, C3, BLM, B2M, BTLA, ABL1, CXCL13, ICOS, CCL16, CPLX2, CCL3, GPR146, CLEC2A, DNA2, CD40, CCL5, CD3E, PRF1, HLA-E, CD28, CD6, IDO1, GZMB, AXL, FOXF1, EXO1, CCL2, CAMK2A, CD86, ADORA2B, CD36, ALKBH2, DDX4, CDH5, CD55, VSIR, ACVR1B, IL1A, FGFR3, EFNB3, AICDA, HAVCR2, CCL19, IRF5, CD8A, BTN3A3, CCNH, CXCL10, TGFB1, CALR, CLDN3, ACTA2, HLA-DQB2, BCL10, C3AR1
Column: 41598_2025_9010_MOESM1_ESM.xls-Table_S13-Unnamed_2

Genes (39): CCL5, CCL24, ACVRL1, KLF2, PRF1, LAG3, VSIR, AGER, CX3CL1, CANX, CD3G, HMGB1, TPO, GATA3, PLAT, CCR2, CADM1, CHID1, CX3CR1, CD58, IL1B, IFIT1, SELP, CD226, CD74, CD19, CHGA, GZMA, CD274, CAMK2B, GATA2, CD3D, HLA-A, CCR4, CD36, CORO1A, BATF2, ICOSLG, ALCAM
Column: 41598_2025_9010_MOESM1_ESM.xls-Table_S13-Unnamed_3

Genes (41): LGALS9, HLA-DRB1, FCER1G, CD160, CD3E, GZMB, HLA-C, AHR, CYP19A1, DENND1B, CD27, CD74, TGFBR2, CCL26, CD70, KIT, CPLX2, IFNA2, TNFRSF9, CUEDC2, CD4, BAK1, CD80, LBP, CCR2, CD46, ANXA1, CAMK2D, IFIT2, CD247, IDO1, FOXJ1, TAP1, AGT, CD8B, CTLA4, ITGB2, BST2, PDCD1, CCND1, FFAR2
Column: 41598_2025_9010_MOESM1_ESM.xls-Table_S13-Unnamed_4

Genes (37): FOXP3, ICAM1, HLX, CD44, BATF, LAT, PDCD1LG2, GBP5, CD55, AGTR1, CD74, CCL19, TNFSF9, ITGB2, CBL, PRKCE, SMC3, CCR7, CD244, GPRC5B, CD3G, CXCL2, CX3CR1, KIR3DL1, IFIT3, HLA-DRB5, CXCL10, TNFRSF9, ICOSLG, F2RL1, DLG1, C1S, LGMN, CALR, CD28, IFNA1, IL33
Column: 41598_2025_9010_MOESM1_ESM.xls-Table_S13-Unnamed_5

Genes (40): IDO1, CCL14, SLAMF1, KLRC2, IRF7, LAT2, GAS6, BCL10, HLA-DQB1, CX3CL1, C3, ICOS, TNFRSF9, JAM3, CNR1, FCER1G, IL12B, CD40LG, HLA-DQA1, CD4, NECTIN3, CD8A, CD27, IL4R, DOCK2, CXCL13, MIF, CXCL10, VTCN1, CD80, EZH2, CD274, CCL7, GPSM3, CIITA, SBNO2, CASP1, IFNA13, PLAUR, HAVCR2
Column: 41598_2025_9010_MOESM1_ESM.xls-Table_S13-

Genes (39): BCL3, LYN, CXCL16, HLA-DQB1, IL10, CD80, PDIA3, CRTAM, ICOS, CD70, CASP8, IL6, IFNA6, NR4A3, IL12RB1, CCR1, TGFBR3, DNMT1, LBP, HLA-DQB2, TNFSF14, CD86, CCL1, ISG20, CREB3L3, HAVCR2, CD8B, HSPD1, AIM2, SYK, KLRD1, FFAR2, FCGR1A, FCER1G, CSK, CTLA4, IL17A, CXCL9, TNFSF9
Column: 41598_2025_9010_MOESM1_ESM.xls-Table_S13-Unnamed_7

Genes (37): CCR5, IL4, PPBP, CCL11, HSPA1A, IL23A, NLRP3, HAVCR2, SEMA7A, MILR1, TNFRSF4, IL17B, IL31RA, TNFSF15, GATA2, CTSC, CD14, KLRF2, FFAR3, HLA-DPA1, BCL6, PDCD1LG2, CCRL2, TICAM1, MICA, F12, SLAMF1, VEGFA, IL11RA, HLA-DQA2, ACOD1, CTLA4, GNLY, IFNA21, MX1, CIITA, MMP7
Column: 41598_2025_9010_MOESM1_ESM.xls-Table_S13-Unnamed_8

Genes (38): CREB1, HAVCR2, EDNRB, TLR3, FZD5, FCER1A, MICB, TIGIT, GZMB, TNFRSF18, CD47, TNFSF4, HLA-DPB1, ICAM1, TNFSF18, CCL11, LGALS9, HLA-DQA1, GBP1, SPON2, CXCR3, IL23R, LAG3, CD36, LYST, IL17F, HSPA1B, MX2, IFNA4, CTSH, CCL13, BTK, MRGPRX2, IL4, GRB2, S100A8, LTA, NOD2
Column: 41598_2025_9010_MOESM1_ESM.xls-Table_S13-Unnamed_9

Genes (37): HLA-DRA, IL17RA, HSPA2, GATA3, TNFRSF25, CTSB, CD27, S100A9, TNFSF14, RSAD2, KIT, PRKCZ, IL4I1, TYROBP, IL27RA, TNF, HMGB1, CD38, CD74, GBP2, HLA-A, CCL14, CD70, CXCL10, MX2, IFNA8, IFNG, BTLA, HLA-DQA1, LAIR1, NR4A3, LYN, TNFSF4, TLR4, FCER1G, MICA, DENND1B
Column: 41598_2025_9010_MOESM1_ESM.xls-Table_S13-Unnamed_10

Genes (33): HLA-DQA2, MICB, HSPA8, TNFSF10, CD70, IFNA5, CTSL, NLRP10, GBP4, IL17RC, CD40, CXCL9, VSIR, CMPK2, TNFSF8, TIGIT, HLA-DRB1, CD44, TNFSF9, DLG1, CCL15, GPRC5B, IL12A, TGFB1, TNFRSF4, IL33, BTN3A1, HLA-DMA, MR1, PIK3CD, FFAR2, RARA, KIT
Column: 41598_2025_9010_MOESM1_ESM.xls-Table_S13-Unnamed_11

Genes (31): HLA-DOB, HLA-DRB1, RIPK2, CCL16, IL12B, IFNA7, ANXA1, CCL20, TNFRSF14, CXCL12, FFAR3, LEP, GBP5, RSAD2, CD9, EMP2, ICOS, LAG3, ICOSLG, HSPA4, BTN3A2, PIK3CG, TNFRSF8, TNFSF9, CD40LG, CTSS, HLA-A, NOD2, LAT, PRDX1, CNP
Column: 41598_2025_9010_MOESM1_ESM.xls-Table_S13-Unnamed_12

Genes (29): CCL18, IDO1, CXCL10, TNFSF4, MAPK14, FOXP3, CSF1, IRF1, IFNA14, CXCL11, PLA2G3, SLC11A1, BTN3A3, ICOSLG, TNFRSF9, HLA-A, SIRT1, MALT1, HLA-DRB3, TLR2, HSPA14, PTPN6, IL1B, HLA-DRB1, LAT2, CNTFR, KIR3DL1, GBP6, TNFSF14
Column: 41598_2025_9010_MOESM1_ESM.xls-Table_S13-Unnamed_13

Genes (29): LBP, CX3CL1, HSPA5, HLA-DRB5, IDO2, MEFV, PLA2G2D, RAB27A, TNFSF14, PRF1, RASGRP1, HLA-B, BTNL8, SLAMF1, GBP7, BMPER, HFE, CXCL10, SOCS5, CD40, IL6, B2M, IL2, MAP3K7, IFNA16, CCL2, GATA3, CRLF2, CD86
Column: 41598_2025_9010_MOESM1_ESM.xls-Table_S13-Unnamed_14

Genes (27): CD40LG, IFNA10, IL6ST, LYN, MIF, SLC11A1, STAT1, S100A13, ARG1, ITK, RAET1E, CXCL11, CSF1, C1QA, PDCD1, GNL1, ITGA2, BMP8A, TAP1, HLA-B, NOD2, HLA-A, CXCL16, LCK, HLA-C, CCL23, HSPA6
Column: 41598_2025_9010_MOESM1_ESM.xls-Table_S13-Unnamed_15

Genes (27): CXCL11, KLKB1, NOS2, TLR2, ICAM1, C1QB, CCL24, HLA-DRB5, LAIR1, RAET1G, HLA-DMA, PDCD1, LCK, HSPA9, MILR1, TNFRSF18, MX1, ARG2, CCR7, BIRC5, DDX60, NLRP3, SERPINB9, HLA-B, IFNA17, CSF2, TBX21
Column: 41598_2025_9010_MOESM1_ESM.xls-Table_S13-Unnamed_16

Genes (25): MRGPRX2, PDCD1LG2, RAET1L, NOS1, TNFSF18, NR4A3, CCL3, TNFRSF8, IL21R, DHX58, PIK3CA, IL31RA, HLA-DMB, NPY5R, HLA-C, CCL26, C1QBP, HMOX1, MDM2, CSF2RA, HLA-DOA, CD40LG, PER1, HSPA13, SNAP23
Column: 41598_2025_9010_MOESM1_ESM.xls-Table_S13-Unnamed_17

Genes (21): NOS2, CD276, CCL3, HLA-DPB1, SLAMF7, TNFSF15, CSF2RB, C1QC, IL17B, CD40, TNFRSF25, EIF2AK2, HLA-DOA, OSM, CCL4, IL4, HLA-DPA1, PRKCZ, MAGEA4, PIK3R1, NR4A3
Column: 41598_2025_9010_MOESM1_ESM.xls-Table_S13-Unnamed_18

Genes (22): PTPN11, CSF3R, JAG1, CCL3L1, HLA-DOB, NT5C, NOS3, C1R, CCL5, TNFRSF14, TNFRSF9, HLA-DRA, TIRAP, OSMR, ELF1, PI4K2A, HLA-DPB1, TP53, TUBB, HSPA8, RSAD2, TNFSF15
Column: 41598_2025_9010_MOESM1_ESM.xls-Table_S13-Unnamed_19

Genes (21): IL33, PIK3CG, CCL21, EPSTI1, IDO2, SASH3, PDCD1, TGFB1, ILF2, KDM5D, C1RL, PIK3CD, CCL3L3, CXCL1, TRA, TUBB4B, HLA-DPA1, HMGB1, TNFRSF8, HSPA12A, HLA-DQA1
Column: 41598_2025_9010_MOESM1_ESM.xls-Table_S13-Unnamed_20

Genes (20): HLA-DQA2, CCL4, MVB12A, IL10, HLA-DPB1, HSPA12B, TNFSF8, MICA, C1S, CXCL10, CD276, CX3CR1, PTGES, ULBP1, TLR1, CCL11, PLA2G4A, PIK3CG, PDCD1LG2, SEMA7A
Column: 41598_2025_9010_MOESM1_ESM.xls-Table_S13-Unnamed_21

Genes (21): SPON2, HLA-DRB1, CXCL11, CCL28, HAVCR1, HLA-DQA1, PTGER3, TLR2, CCL24, MICB, ULBP2, CD274, PLA2G3, HLA-F, HSP90AA1, TNFRSF12A, C2, CD40, CCR8, CCL4L2, TENT5A
Column: 41598_2025_9010_MOESM1_ESM.xls-Table_S13-Unnamed_22

Genes (21): CCL5, CXCL13, TLR4, TLR3, CXCL12, TNFRSF4, HSP90AB1, TNFSF12, MYO1G, TIMD4, C3, SCARB1, HLA-G, PTGS2, PPBP, ULBP3, CCL26, HLA-DRB3, CMTR1, HLA-DQA2, CTLA4
Column: 41598_2025_9010_MOESM1_ESM.xls-Table_S13-Unnamed_23

Genes (21): SLAMF7, CCL7, TNFSF14, CCL2, HLA-DRB5, CXCL3, PRKCE, HSP90B1, RAB27A, UNC13D, TNFRSF14, BTLA, CD14, C3AR1, GBP2, TAC1, HLA-DQB1, CSF3, HLA-DMB, TLR4, CSF1
Column: 41598_2025_9010_MOESM1_ESM.xls-Table_S13-Unnamed_24

Genes (20): VTCN1, TLR5, TNFSF4, IFNA2, SLAMF6, CCL8, RAET1E, HHLA2, HLA-DPA1, CXCL9, BLNK, PYCARD, C4A, TNF, HLA-DRA, CCL2, CXCL8, VAMP2, GBP4, HLA-F
Column: 41598_2025_9010_MOESM1_ESM.xls-Table_S13-Unnamed_25

Genes (17): GMPR, HLA-DRB1, SLAMF1, TLR6, TRAF2, CD244, DNTT, CCL3, IFNA1, BMP3, HLA-G, PYDC1, C4B, IFIT3, RFTN1, TNFRSF11A, CCR2
Column: 41598_2025_9010_MOESM1_ESM.xls-Table_S13-Unnamed_26

Genes (16): SLAMF9, HLA-DRB3, TLR7, CCR7, RETNLB, TRAF6, CX3CL1, CD274, TNFSF11, HERC6, IFNA13, RASGRP1, CCL4, C4BPA, EBI3, SLAMF1
Column: 41598_2025_9010_MOESM1_ESM.xls-Table_S13-Unnamed_27

Genes (15): ICAM1, HAVCR2, FAS, SLAMF8, S100A13, HLA-C, TLR8, BMP5, CD28, CCL5, TRIM6, IFNA6, C4BPB, HLA-DRB4, IFIT2
Column: 41598_2025_9010_MOESM1_ESM.xls-Table_S13-Unnamed_28

Genes (14): TLR9, WNT5A, CD27, CD2, C5, IFI27, IFNA21, HLA-DRB5, SBNO2, CD47, ISG15, IFNG, CXCR2, GRB2
Column: 41598_2025_9010_MOESM1_ESM.xls-Table_S13-Unnamed_29

Genes (14): IFNGR1, HLA-E, OAS2, CD48, CXCL5, IFNA4, C6, HAX1, BTLA, IFI30, TNFRSF10D, TLR10, CD6, SLAMF1
Column: 41598_2025_9010_MOESM1_ESM.xls-Table_S13-Unnamed_30

Genes (14): SNAP23, CD58, HLA-A, IFI35, CCL2, REL, BMP2, IFNGR2, LGALS9, IFNA8, CDK19, HMOX1, HLA-F, C7
Column: 41598_2025_9010_MOESM1_ESM.xls-Table_S13-Unnamed_31

Genes (14): IFI44, CCL7, TMIGD2, OAS3, STXBP2, HLA-G, C8A, CXCL14, CD226, IRF1, IFNA5, CLOCK, B2M, IFNAR1
Column: 41598_2025_9010_MOESM1_ESM.xls-Table_S13-Unnamed_32

Genes (14): TAP1, CD28, CX3CL1, IFNA7, CNR1, ICOS, HSP90AA1, IFNGR1, IRF2, CD44, C8B, STXBP3, IFI44L, CCL28
Column: 41598_2025_9010_MOESM1_ESM.xls-Table_S13-Unnamed_33

Genes (14): IFIH1, ICOSLG, IL10, IRF3, CREB3L3, IFNGR2, IFNA14, CXCL3, CD48, PPARG, C8G, HSP90AB1, CXCL1, SYK
Column: 41598_2025_9010_MOESM1_ESM.xls-Table_S13-Unnamed_34

Genes (14): IFIT2, TICAM1, BST2, HSPA1A, C9, IFNA16, TNFRSF25, KLRK1, BMP6, CX3CL1, IRF4, IL4, IL10RB, CXCL2
Column: 41598_2025_9010_MOESM1_ESM.xls-Table_S13-Unnamed_35

Genes (14): IL13, TLR3, HSPA1B, OAS1, CXCL3, CD40LG, IFNA10, MICA, IL12RB1, IRF5, IFIT3, EDNRA, CADM1, CCL21
Column: 41598_2025_9010_MOESM1_ESM.xls-Table_S13-Unnamed_36

Genes (13): IFITM1, CAMK4, TYROBP, MICB, CXCL8, IFNA17, IRF6, IL13RA1, HSPA1L, NOX1, CXCL9, ADORA2A, ETS1
Column: 41598_2025_9010_MOESM1_ESM.xls-Table_S13-Unnamed_37

Genes (13): VTCN1, IL15RA, HSPA2, F12, VAMP2, IFNB1, RAET1E, PLA2G2A, IRF7, CXCL6, CD1A, CCL23, IFITM2
Column: 41598_2025_9010_MOESM1_ESM.xls-Table_S13-Unnamed_38

Genes (13): HSPA4, IFIT1, IRF8, IFNE, VAMP7, CXCL5, IL17RA, CD1B, FABP4, RAET1G, CD160, IL6, IFITM3
Column: 41598_2025_9010_MOESM1_ESM.xls-Table_S13-Unnamed_39

Genes (13): IL17RB, IFNW1, TNFRSF18, IL15, FCER1A, IRF9, CD44, CD1C, IFITM3, CXCR3, VAMP8, CRTAM, HSPA5
Column: 41598_2025_9010_MOESM1_ESM.xls-Table_S13-Unnamed_40

Genes (11): CD1E, IL1RN, IL18R1, JAK1, IL4R, TNFSF18, HSPA6, FCER1G, CXCL10, CADM1, IL17RD
Column: 41598_2025_9010_MOESM1_ESM.xls-Table_S13-Unnamed_41

Genes (10): IL7, FFAR2, CXCL9, JAK2, HSPA8, IL17D, CD209, TNFRSF18, CTLA4, IL1B
Column: 41598_2025_9010_MOESM1_ESM.xls-Table_S13-Unnamed_42

Genes (9): CD244, FFAR3, BTNL2, CCL3, IFI30, IRF1, IL27, PDCD1, IL1R1
Column: 41598_2025_9010_MOESM1_ESM.xls-Table_S13-Unnamed_43

Genes (9): GBP5, PDCD1LG2, IRF2, IFNA1, CCL7, CD27, CCL4, IL1R2, VSIR
Column: 41598_2025_9010_MOESM1_ESM.xls-Table_S13-Unnamed_44

Genes (10): MT2A, CCL5, CD200R1, IL1R1, CD274, IL2RA, CD4, IRF7, IFNA10, GPRC5B
Column: 41598_2025_9010_MOESM1_ESM.xls-Table_S13-Unnamed_45

Genes (10): CD160, CD40LG, TNFSF4, NCAM1, GPSM3, CXCR4, IL2RG, CXCL11, IRF9, IFNA13
Column: 41598_2025_9010_MOESM1_ESM.xls-Table_S13-Unnamed_46

Genes (9): HYAL2, TNFRSF14, IL3RA, CD200, CX3CL1, IFNA14, CD46, ISG15, OAS1
Column: 41598_2025_9010_MOESM1_ESM.xls-Table_S13-Unnamed_47

Genes (10): IDO1, CXCR5, BTLA, CD55, OAS2, TGFB1I1, NRP1, ISG20, IFNA16, IL4R
Column: 41598_2025_9010_MOESM1_ESM.xls-Table_S13-Unnamed_48

Genes (9): IL12B, OAS3, IFNA17, IL6, CCR7, VSIR, CD6, IFNGR1, LAMP3
Column: 41598_2025_9010_MOESM1_ESM.xls-Table_S13-Unnamed_49

Genes (9): LAP3, LAIR1, IFNA2, IL15, CXCL9, IL9R, IL6ST, CD7, OASL
Column: 41598_2025_9010_MOESM1_ESM.xls-Table_S13-Unnamed_50

Genes (9): IL1RAPL1, CD74, IL17A, CCL3, LGALS3BP, IL7, IFNA21, HAVCR1, PIAS1
Column: 41598_2025_9010_MOESM1_ESM.xls-Table_S13-Unnamed_51

Genes (9): IFNA4, IL11, PML, IL9R, CCL4, LPAR6, IL17B, CD79A, HAVCR2
Column: 41598_2025_9010_MOESM1_ESM.xls-Table_S13-Unnamed_52

Genes (9): CD79B, CSF1, IFNA5, IL17F, LGALS9, CCL5, PRKCD, INHBE, LY6E
Column: 41598_2025_9010_MOESM1_ESM.xls-Table_S13-Unnamed_53

Genes (9): PTAFR, IFNA6, CCL19, MOV10, IRF1, CD84, IL17RA, IL20RA, TIMD4
Column: 41598_2025_9010_MOESM1_ESM.xls-Table_S13-Unnamed_54

Genes (9): IL17RB, IL25, IRF9, MX1, CD244, CCL21, CD86, IFNA7, PTPN1
Column: 41598_2025_9010_MOESM1_ESM.xls-Table_S13-Unnamed_55

Genes (9): IFNA8, PTPN2, TNFRSF4, NCOA7, IL17RC, CD8A, CD48, CX3CL1, ITGA4
Column: 41598_2025_9010_MOESM1_ESM.xls-Table_S13-Unnamed_56

Genes (8): PTPN6, KIR2DL1, ITGB3, TIGIT, CXCL13, NMI, CD8B, IL18
Column: 41598_2025_9010_MOESM1_ESM.xls-Table_S13-Unnamed_57

Genes (9): IL1B, ILF3, JUN, SOCS1, CD8B2, CXCR3, KIR2DL2, NUB1, NECTIN3
Column: 41598_2025_9010_MOESM1_ESM.xls-Table_S13-Unnamed_58

Genes (9): CFI, LAG3, IL33R, OAS1, LEPR, CCL20, KIR2DL3, SOCS3, CXCL10
Column: 41598_2025_9010_MOESM1_ESM.xls-Table_S13-Unnamed_59

Genes (8): LTB, CLEC10A, CXCL9, IL2, SP100, KIR2DL4, TNFRSF12A, OASL
Column: 41598_2025_9010_MOESM1_ESM.xls-Table_S13-Unnamed_60

Genes (9): IL6ST, STAT1, CLEC4A, OGFR, CXCL11, IL12A, IL21, LTBR, KIR2DL5A
Column: 41598_2025_9010_MOESM1_ESM.xls-Table_S13-Unnamed_61

Genes (9): CXCL13, CLEC4C, IL23A, SUMO1, PARP12, CCR6, IL12B, KIR2DS1, MAP3K8
Column: 41598_2025_9010_MOESM1_ESM.xls-Table_S13-Unnamed_62

Genes (7): IL33, KIR2DS3, MYD88, CCL20, PARP14, IL12B, CLEC4D
Column: 41598_2025_9010_MOESM1_ESM.xls-Table_S13-Unnamed_63

Genes (7): PARP9, IL6, TNFRSF8, CLEC4M, CXCL12, KIR2DS4, OSMR
Column: 41598_2025_9010_MOESM1_ESM.xls-Table_S13-Unnamed_64

Genes (7): IL6R, CLEC6A, KIR2DS5, PLSCR1, CXCR4, IL6ST, PDGFC
Column: 41598_2025_9010_MOESM1_ESM.xls-Table_S13-Unnamed_65

Genes (7): CLU, ITGA2, PF4, PNPT1, BMPR2, KIR3DL1, CCL1
Column: 41598_2025_9010_MOESM1_ESM.xls-Table_S13-Unnamed_66

Genes (7): CR1, CCL17, HELZ2, PIK3R5, IFNE, JAK2, KIR3DL2
Column: 41598_2025_9010_MOESM1_ESM.xls-Table_S13-Unnamed_67

Genes (7): PIM1, CR2, KLKB1, IL1RAPL2, CCL22, PROCR, KIR3DL3
Column: 41598_2025_9010_MOESM1_ESM.xls-Table_S13-Unnamed_68

Genes (7): CCR6, IL3RA, PSMA3, KLRC1, PLA2G2A, LBP, CRTAM
Column: 41598_2025_9010_MOESM1_ESM.xls-Table_S13-Unnamed_69

Genes (7): CCL20, PSMB8, KLRC2, LPL, CSK, PTPN1, BMP4
Column: 41598_2025_9010_MOESM1_ESM.xls-Table_S13-Unnamed_70

Genes (7): PSMB9, CCR4, CCL24, KLRC3, CTLA4, LTA, PTPN11
Column: 41598_2025_9010_MOESM1_ESM.xls-Table_S13-Unnamed_71

Genes (7): PTPN2, KLRC4, PSME1, CTSC, CCR10, MAPK13, TNFSF13B
Column: 41598_2025_9010_MOESM1_ESM.xls-Table_S13-Unnamed_72

Genes (7): CCL1, KLRD1, CTSH, PSME2, CCR4, REG1A, NLRP12
Column: 41598_2025_9010_MOESM1_ESM.xls-Table_S13-Unnamed_73

Genes (7): CTSL, RIPK2, IL2RA, SOCS1, LGMN, CCL17, NOD2
Column: 41598_2025_9010_MOESM1_ESM.xls-Table_S13-Unnamed_74

Genes (6): CCL22, NPY5R, CTSS, SOCS3, IL32, RNF31
Column: 41598_2025_9010_MOESM1_ESM.xls-Table_S13-Unnamed_75

Genes (7): TNFRSF10C, LTA, RSAD2, CCL28, OSM, STAM2, CXCL13
Column: 41598_2025_9010_MOESM1_ESM.xls-Table_S13-Unnamed_76

Genes (6): RTP4, NFYA, IL22RA1, OSMR, DBNL, STAT1
Column: 41598_2025_9010_MOESM1_ESM.xls-Table_S13-Unnamed_77

Genes (6): DCLRE1C, PDE2A, NFYB, BMPR1A, STAT2, SAMD9
Column: 41598_2025_9010_MOESM1_ESM.xls-Table_S13-Unnamed_78

Genes (6): STAT3, CXCR5, PIK3CG, NFYC, DENND1B, SAMD9L
Column: 41598_2025_9010_MOESM1_ESM.xls-Table_S13-Unnamed_79

Genes (6): SELL, DLG1, TGFB1, CXCR3, PLA2G2A, PDIA3
Column: 41598_2025_9010_MOESM1_ESM.xls-Table_S13-Unnamed_80

Genes (6): EBI3, PSME1, SLC25A28, TLR2, PLA2G4A, IFNA8
Column: 41598_2025_9010_MOESM1_ESM.xls-Table_S13-Unnamed_81

Genes (6): PLA2G7, PSME2, TNF, IL17REL, CRACR2A, SP110
Column: 41598_2025_9010_MOESM1_ESM.xls-Table_S13-Unnamed_82

Genes (6): PSME3, STAT2, EIF2AK4, PTGER3, TNFRSF12A, IFNB1
Column: 41598_2025_9010_MOESM1_ESM.xls-Table_S13-Unnamed_83

Genes (6): TAP1, RFX5, TNFRSF1A, PTGER4, IFNAR1, EMP2
Column: 41598_2025_9010_MOESM1_ESM.xls-Table_S13-Unnamed_84

Genes (5): ADGRE1, TNFRSF1B, TDRD7, RFXANK, PTGS2
Column: 41598_2025_9010_MOESM1_ESM.xls-Table_S13-Unnamed_85

Genes (6): EOMES, TMEM140, RFXAP, CCL17, TNFRSF21, RPS19
Column: 41598_2025_9010_MOESM1_ESM.xls-Table_S13-Unnamed_86

Genes (5): S100A12, TRAFD1, IFNL1, ERAP1, TAP1
Column: 41598_2025_9010_MOESM1_ESM.xls-Table_S13-Unnamed_87

Genes (5): S100A8, ERAP2, TAP2, TRIM14, IL16
Column: 41598_2025_9010_MOESM1_ESM.xls-Table_S13-Unnamed_88

Paper: PMC12227606
